Paper: PMC5041493
Gene lists read by software from the paper's tables and supplementary files (Rummagene). Names were converted to human gene symbols, whatever the organism studied; row order is not kept.

Column: gkw715.nxml--Slippage_predictors
Caption: ‘in silico mutation’ of genes that actuate the checkpoint signaling genes. In our simulations CDC**2**  Genes predicted to induce mitotic slippage, bypassing the checkpoint actuated by Bub2 protein in silicoGeneCDC20CDH1CDC15CDC14TEM1SIC1CDC6SWI5
Genes (5): CD248, CDC20, CDC6, CDH1, SWI5
